Source: Rummagene, which extracts columns of genes from supplementary tables. Genes are given as human symbols even where the study used another organism, and not in the table's order.

Genes (7): DMC1, RAD51, RAD51B, RAD51C, RAD51D, XRCC2, XRCC3
Column: fgene-09-00383.nxml--Protein
Caption: Table **2**  Tabular representation of the dN/dS calculations between human and Mus musculus in seven RAD51 proteinsRAD51RAD51BRAD51CRAD51DXRCC2XRCC3DMC1

Paper: PMC6168637
